Paper: PMC7586667
Source: Rummagene, which extracts columns of genes from supplementary tables. Genes are given as human symbols even where the study used another organism, and not in the table's order.

Column: 12859_2020_Article_3735.nxml--STMBOL
Caption: Table **6**  Target proteins of NefazodoneHTR2AHTR2CSERTHTR1ASLC6A3ADRA1BADRA2AADRA1AKCNG1
Genes (9): ADRA1A, ADRA1B, ADRA2A, HTR1A, HTR2A, HTR2C, KCNG1, SLC6A3, SLC6A4
